Gene lists read by software from the paper's tables and supplementary files (Rummagene). Names were converted to human gene symbols, whatever the organism studied; row order is not kept.

Genes (32): CDK2 TERT MXI1 RBL2 KLF4 E2F2 TP53 RB1 RBL1 E2F1 CDKN2A CDKN1B GADD45A MYC TFDP1 CCNA1 CTNNB1 MYCN CCNE1 THAP1 HRAS ATM ZBTB17 E2F3 CCND1 GSK3B CDKN1A NR3C1 STAT3 CDK4 CCNA2 FOXM1
Column: 1471-2105-15-238-S2.xlsx-CellCycle_Hs_Downstream-StartNode
Caption: are further discussed in Additional file 1 and are available in the Additional file **2**  Additional file 2Two-layer causal network models used in this manuscript, in excel format  Click here for file

Genes (21): CDC25B CCNE1 RB1 E2F3 CDC25C CCND1 ZBTB17 E2F2 SKP2 CDKN1B CDK4 FOXM1 CCNB2 CDK2 TFDP1 CDKN1A MYC CCNB1 CCNA2 CDKN2A THAP1
Column: 1471-2105-15-238.nxml--Unnamed_0
Caption: cycle subnetwork encompasses all phases of the cell cycle, the leading node analysis (Table **5**)  Rank and direction of change of the leading nodes for the cell cycle network in the CDKi experimenttaof(E2F2)taof(TFDP1)taof(E2F3)taof(E2F1)TFDP1taof(RB1)G1/S transition ofmitotic cell cycleCDC2THAP1CDKN1AE2F2kaof(CDK2)kaof(CDC2)CCNE1taof(MYC)CCNA2taof(FOXM1)Cell proliferationkaof(CDK4)CCNB1CCNB2RB1CDKN1BCDK4SKP2E2F3CDKN2ACCND1kaof(CDK6)MYCFOXM1ZBTB17taof(SMARCA4)taof(E2F4)CDC25CCDK2CDC25B

Paper: PMC4227138
